Source: Rummagene, which extracts columns of genes from supplementary tables. Genes are given as human symbols even where the study used another organism, and not in the table's order.

Genes (579): ABCF2, ACKR1, ACTA2, ACTB, ACTC1, ACTG2, ACTN1, ADAM12, ADAMTS1, ADAMTS12, ADAMTS2, ADAMTS8, ADAMTSL4, ADCY3, ADISSP, AEBP1, AGO2, AGTR1, AHNAK2, AKT3, ALDH1A3, ALDH1B1, AMIGO2, ANGPTL1, ANGPTL2, ANP32E, ANXA6, AP1S2, AP2A1, AP2M1, APOC1, APOD, APOE, APOLD1, AQP1, AQP9, ARHGDIB, ARHGEF7, ARID1A, ASB2, ASPH, ASPN, ATP1B3, BAG2, BANF1, BBLN, BBX, BCAT1, BCL2A1, BCL2L1, BCL2L11, BCL6, BGN, BHLHE40, BICD1, BMP1, BNC2, BOC, BSG, BTG2, BUB1, C11orf96, C1QA, C1QB, C1QC, C1R, C1S, C1orf198, C2, C3, C5AR1, C7, C8orf88, CALCRL, CALD1, CAP2, CAPRIN1, CAVIN1, CBX5, CCDC50, CCDC71L, CCDC80, CCL19, CCL2, CCL21, CCL4, CCN1, CCN2, CCR1, CCR7, CD14, CD163, CD248, CD37, CD4, CD44, CD46, CD74, CD86, CDC42, CDH11, CDV3, CEBPB, CEBPD, CEMIP, CEP350, CEPT1, CERCAM, CFL1, CFL2, CH25H, CHI3L1, CHN1, CHRDL1, CHRDL2, CHRNA3, CILP, CITED2, CLDN1, CLDN3, CLEC7A, CLIC4, CLINT1, CLIP3, CLMP, CLPTM1, CNN1, CNOT3, COCH, COL10A1, COL11A1, COL12A1, COL14A1, COL15A1, COL18A1, COL1A1, COL1A2, COL3A1, COL4A1, COL4A2, COL5A1, COL5A2, COL6A1, COL6A2, COL6A3, COL8A1, COL8A2, COPA, CORO1C, CPM, CPNE2, CPNE3, CPVL, CPXM1, CPXM2, CRIP2, CRISPLD1, CRYAB, CSF1R, CSF3R, CSGALNACT1, CSRP1, CST1, CTHRC1, CTSK, CTSL, CUX1, CXCL1, CXCL13, CXCL2, CXCL5, CXCL8, CXCL9, CXCR4, CYB5R3, CYBB, CYP1B1, DCLK1, DDR2, DDX17, DDX42, DDX6, DENND1B, DEPP1, DES, DGKH, DHX9, DICER1, DIO2, DLC1, DMPK, DNAJB5, DNAJC3, DNM1, DOK5, DPYSL3, DUSP1, DYNC1H1, EBF1, ECM1, ECRG4, EDNRA, EFEMP2, EGR1, EGR2, EGR3, ELK4, ELN, EMP3, ENC1, ENG, ENPEP, ENTPD1, EPAS1, EPHA3, EPHB2, EPHX1, EPRS1, ERI3, EXOC5, F2RL2, FABP4, FADS3, FAF1, FAM222B, FAP, FBLN1, FBN1, FBXL20, FBXO32, FBXW11, FCER1G, FCGR2A, FCGR3B, FCMR, FDCSP, FERMT2, FEZ1, FGFR1, FHL1, FHL5, FIBIN, FILIP1, FKBP5, FKBP8, FLI1, FLNA, FMNL2, FMO1, FMO2, FN1, FNDC1, FNDC3A, FNIP1, FOS, FOSB, FOXP2, FPR1, FPR3, FSCN1, FSTL1, FYN, G0S2, G6PC3, GAS1, GAS7, GASK1B, GDAP2, GEM, GFPT2, GJA1, GLIPR1, GLS, GM2A, GNA13, GNA14, GNAI2, GNAL, GNS, GPC6, GPNMB, GPX8, GRB10, GREM1, GRINA, GSTM4, GUCY1A1, GXYLT2, GZMK, HCAR3, HCK, HEYL, HIPK1, HIPK3, HLA-DPA1, HNRNPUL1, HOXA10, HOXB7, HOXC10, HOXC6, HSD11B1, HSP90AB1, HSPA4, HSPB6, HSPB7, HSPB8, HSPD1, HTRA1, IAH1, ICE2, IFITM1, IFITM2, IFITM3, IFNGR1, IGF1, IGF2BP3, IGFBP4, IGFBP7, IL17RD, IL18BP, IL2RG, IL32, IL6, IL6ST, IL7R, ILK, INHBA, IRAG1, ISLR, ISM1, ISYNA1, ITCH, ITGA1, ITGA5, ITGA7, ITGB2, ITGBL1, ITPKB, JAM3, JUNB, JUND, KBTBD2, KCNJ8, KCNMA1, KCNMB1, KCTD12, KHDC4, KIRREL1, KLHDC3, KLK10, KMT2C, KRAS, LAIR2, LAPTM5, LEF1, LGALS1, LIPG, LMAN1, LMO3, LMOD1, LOX, LOXL1, LOXL2, LPP, LRRC32, LTBP2, LY6E, LY86, LYVE1, MAFB, MAGEA6, MAP1A, MAP1B, MAZ, MBNL1, MBNL2, MCL1, MEDAG, MEOX2, MFAP2, MFAP5, MGP, MLLT10, MLLT11, MMP19, MMP2, MMP7, MMP9, MN1, MNDA, MOXD1, MRGPRF, MRPL38, MS4A1, MSR1, MSRB3, MTMR1, MXRA7, MXRA8, MYH10, MYH11, MYL9, MYLK, MYOCD, NAMPT, NAPA, NAV1, NAV3, NCF2, NCOA2, NECTIN2, NEXN, NFIA, NIBAN1, NID1, NID2, NME7, NOTCH3, NOX4, NR1D2, NR4A1, NR4A2, NR4A3, NREP, NRIP1, NRK, NRP1, NRP2, NRXN3, NT5DC2, NTRK2, NUCB1, NUCKS1, NUDT3, NUP58, NXN, NXT2, OGN, OLFML2B, OMD, OSMR, OSR2, PARVB, PCDH7, PCDH9, PCGF1, PCOLCE, PDE3A, PDE4B, PDGFRB, PDGFRL, PDLIM3, PDLIM4, PDLIM7, PDP1, PDPN, PDZRN4, PEA15, PECAM1, PI15, PICALM, PIK3C2A, PIK3R1, PIP4K2A, PKM, PLA2G2A, PLA2G7, PLAGL1, PLAU, PLD3, PLEC, PLEK, PLEKHA2, PLN, PLPP3, PLTP, PLVAP, PLXDC2, PLXNC1, PMEPA1, PODN, PPP1CB, PPP1R10, PPP1R12B, PPP1R18, PPP2R1A, PRAF2, PRELP, PRKCSH, PRNP, PROX1, PRR14, PRRX1, PRUNE2, PSME3, PTGDS, PTGIS, PTGS2, PTP4A3, PTPN12, PTPRG, QSER1, RAB23, RAB31, RANBP2, RAP1GDS1, RAP2A, RARRES1, RASA2, RASSF3, RASSF4, RBL2, RBM6, RBPMS, RCN3, RDX, REEP1, REPIN1, RERG, RFTN1, RGMA, RGS1, RHOB, RHOH, RHOJ, RHOQ, RIT1, RNF213, RSPO3, S100A8, S100A9, S1PR3, SACK1D, SAMD12, SAMD4A, SAMD4B, SAMHD1, SATB1, SBNO2, SCRG1, SCYL2, SEC61A1, SELE, SELENOM, SELL, SEMA6A, SERPINA1, SERPINA3, SERPINB9, SERPINE1, SERPINF1, SERPING1, SERPINH1, SF1, SF3B4, SFRP1, SFRP2, SFRP4, SHANK3, SHC1, SLC1A3, SLC20A1, SLC25A36, SLC29A1, SLC2A3, SLC38A1, SLC39A14, SLC39A6, SLC4A2, SLFN5, SLIT2, SLIT3, SLMAP, SMCHD1, SMOC2, SMPX, TENT2, TMEM267, WASHC4
Column: SYB2-17-131-s001.xlsx-Sheet1-Unnamed_0
Caption: Moreover, the Venn diagram analysis showed that 85 uDEGs (Figure 1a) and **2**  Supplementary Material  Click here for additional data file

Genes (576): AADAC, ABAT, ABCA5, ABCC3, ABCC5, ABLIM1, ACE2, ACKR4, ACOX1, ACSL3, ACVR1C, ADAM28, ADAMTS13, ADAMTS15, ADAMTS17, ADGRG2, ADGRG6, ADGRL3, ADH1A, ADH1C, ADH7, ADRB2, ADTRP, AFG2A, AGR2, AGR3, AHNAK, AKR1B10, AKR1C1, AKR1C3, AKR7A3, ALDH3A1, ALDH3A2, ALDH6A1, ALDOB, ALDOC, AMPD1, ANG, ANKHD1, ANKRD12, ANKRD22, ANKRD40CL, ANXA10, AP1S3, APOBEC1, ARGLU1, ARHGAP32, ARHGAP42, ARHGEF28, ARHGEF37, ARL14, ARX, ASB8, ASCL1, ASPHD2, ATP13A4, ATP2A3, ATP4A, ATP4B, ATP7B, ATP8B1, ATP9B, AXDND1, B2M, B3GNT6, B3GNT7, B4GALNT3, B4GALT4, BAG1, BCAR3, BCAS1, BCL2L14, BCL2L15, BEX5, BICDL1, BMP2, BMP5, BTG3, BTNL8, C16orf89, C19orf33, C1orf116, C1orf210, C3orf52, C5orf63, C6orf132, C6orf141, C6orf58, CA2, CA9, CAPN13, CAPN8, CAPN9, CASZ1, CBR1, CCDC125, CCDC134, CCDC186, CCDC68, CCL28, CDC27, CDC42BPA, CDC50B, CDH1, CDHR2, CDS1, CEACAM5, CENPV, CEP85L, CES2, CFAP44, CHDH, CHGB, CHMP4C, CHPT1, CIDEC, CLDN18, CLDN23, CLIC3, CLMN, CLTRN, CMBL, CMTM4, CNTN3, COA1, COL17A1, CORO2A, COXFA4L3, CPA2, CPEB3, CRIP1, CSTA, CTNNB1, CTSE, CWH43, CXADR, CXCL14, CXCL17, CYP2C18, CYP2C19, CYP2C9, CYP3A4, CYP3A5, CYP4F3, CYSTM1, DDX60, DDX60L, DEFB1, DENND11, DHCR24, DHRS9, DHTKD1, DISP1, DNAJC22, DOK4, DOP1B, DR1, DSC2, DSG2, DUOX2, EDEM3, EDN3, EFNA5, EHF, EHHADH, ELAPOR1, ELOVL6, ENTPD3, ENTPD5, EP300, EPB41L4B, EPG5, ERICH5, ERLN, ERO1B, ESRRG, ETNK1, EVI5, EXPH5, EYA2, F2RL1, FA2H, FABP1, FAHD1, FAM110C, FAM135A, FAM20A, FAM3B, FBP2, FBXL13, FCGBP, FGD4, FKBP1B, FLVCR1, FMN1, FMO5, FOXA2, FRK, FUT9, FXYD3, FZD5, GALE, GALNT5, GALNT6, GALNT7, GAREM1, GAS2, GAST, GATA4, GATA5, GATA6, GC, GCNT1, GCNT2, GDA, GDPD1, GDPD3, GFPT1, GGT6, GKN1, GKN2, GLDN, GMDS, GNAQ, GOLM1, GP2, GPD1L, GPR39, GRAMD1C, GSTA1, H3C6, HACD3, HAPLN1, HEPACAM2, HES1, HGD, HHIP, HIGD1A, HNF4A, HOMER2, HOOK1, HPGD, HSD17B2, HYAL1, IFI27, IGSF9, IKZF2, IL1R2, INSC, INSM1, IRX3, ITPKA, JADE1, JCHAIN, KANK4, KANSL1L, KAZALD1, KBTBD12, KCNE2, KCNJ15, KCNJ16, KCNK10, KCNK5, KIF16B, KIF21A, KLHDC7A, KLK11, KRT19, KRT20, LARP1B, LDHD, LGALS4, LGR4, LIMA1, LIPF, LIPH, LMO4, LNX1, LPCAT4, LRP4, LRRC66, LTF, LYPD6, LYPD6B, LYZ, MACIR, MAGI1, MAGI3, MAGIX, MAL, MAL2, MAP3K13, MAP3K9, MAP4K5, MAP7D2, MAP9, MARVELD2, MBNL3, MBOAT1, ME1, MED17, MGAM, MGAT3, MIA2, MIA3, MLLT3, MLPH, MMEL1, MMP28, MRAP2, MRO, MS4A8, MSMB, MUC1, MUC5AC, MUC6, MUCL3, MYCN, MYO10, MYO1A, MYO5B, MYZAP, NAPEPLD, NCKAP5, NEDD4L, NEUROD1, NKX2-2, NKX6-3, NMT2, NMU, NQO1, NR1I2, NSUN6, NUDT12, NUMB, NUP50, OASL, OCLN, OTC, OTUD1, OVOL2, PAGR1, PAQR8, PARD6B, PATJ, PAX6, PBLD, PCLO, PCSK2, PDGFA, PDIA3, PEX11A, PEX13, PGAP4, PGC, PGCKA1, PHACTR2, PHF3, PHYH, PIGR, PIK3C2G, PIP5K1B, PIWIL2, PKIB, PLAAT2, PLAC8, PLCH1, PLEKHH1, PLLP, PLS1, PPP1R36, PPP3R1, PRDM16, PRELID2, PRKD2, PRLR, PROM2, PROSER2, PRPF31, PRR15, PRRG4, PRSS12, PRSS16, PSAPL1, PSCA, PSD3, PTCD3, PTK6, PTPRF, PTPRH, PTPRN2, PTPRR, PTPRZ1, PURA, QSOX1, RAB12, RAB27A, RAB27B, RAB37, RAB40B, RALGPS1, RASEF, RASSF10, RASSF6, RBM47, RDH11, RDH12, RDH13, REG1A, REG3A, RFX6, RGS7, RHBDL2, RIMBP2, RIPK4, RMDN1, RNASE1, RNASE4, RNF128, RPAIN, RPS6KA6, S100P, SALL1, SCG2, SCG3, SCG5, SCGB2A1, SCGN, SCIN, SCNN1A, SCNN1B, SCNN1G, SCYL3, SDR16C5, SEC24D, SELENBP1, SFTA2, SFXN3, SGK2, SGSM1, SH3BGRL2, SH3RF2, SHH, SHISA6, SHROOM3, SIDT2, SLAIN1, SLC15A1, SLC16A1, SLC16A5, SLC16A9, SLC22A23, SLC22A5, SLC26A7, SLC26A9, SLC28A2, SLC35D1, SLC39A11, SLC41A2, SLC44A1, SLC45A4, SLC4A4, SLC60A1, SLC6A14, SLC6A20, SLC7A11, SLC7A8, SLITRK6, SLPI, SMIM14, SMIM24, SMPD3, SMPDL3A, SNX24, SOSTDC1, SOWAHA, SOX2, SP3, SPAG16, SPATA6, SPIN3, SPINK1, SPINK2, SPINK5, SPINK7, SPIRE2, SPTLC2, SPTSSB, SST, SSTR1, ST18, ST6GALNAC1, STARD4, STK4, STON2, STOX2, STS, STX19, STYK1, SULT1B1, SULT1C2, SVIP, SYCP2, SYT16, SYTL2, SYTL4, SYTL5, TACSTD2, TBC1D8B, TCN1, TENT5C, TESC, TEX9, TFCP2L1, TFF1, TFF2, TGFA, THRB, THSD4, TJP3, TLCD2, TLR3, TM4SF4, TM4SF5, TM6SF2, TMCC3, TMED6, TMEM144, TMEM163, TMEM171, TMEM184A, TMEM220, TMEM238L, TMEM37, TMEM38A, TMPRSS15, TMPRSS2, TMPRSS3, TNFRSF17, TNFSF10, TOM1L1, TOX3, TPCN2, TPD52, TPH1, TRAF3IP2, TRIM2, TRIM4, TRNP1, TSPAN1, TSPAN5, TST, TTC22, TTC39A, TTC39B, U2SURP, UGGT2, UGT2B15, UGT8, UMAD1, UNC5CL, UPK1B, VILL, VSIG1, VSIG2, VSTM2A, WWC1, XDH, XK, YWHAH, ZBTB7C, ZFYVE28, ZNF654, ZNF662, ZNF785, ZSCAN4
Column: SYB2-17-131-s001.xlsx-Sheet1-Unnamed_1
Caption: Moreover, the Venn diagram analysis showed that 85 uDEGs (Figure 1a) and **2**  Supplementary Material  Click here for additional data file

Genes (426): ABCF2, ACKR1, ACTA2, ACTB, ACTG2, ADAMTS1, ADAMTS8, ADAMTSL4, ADCY3, ADISSP, AGO2, AGTR1, AKT3, ALDH1A3, ALDH1B1, AMIGO2, ANGPTL1, ANGPTL2, ANXA6, AP1S2, AP2A1, AP2M1, APOD, APOE, APOLD1, AQP9, ARHGDIB, ARHGEF7, ARID1A, ASB2, ASPH, BAG2, BANF1, BBLN, BBX, BCL2L1, BCL2L11, BCL6, BHLHE40, BICD1, BNC2, BOC, BSG, BTG2, BUB1, C11orf96, C1QA, C1QB, C1QC, C1S, C1orf198, C2, C5AR1, C7, C8orf88, CALCRL, CAPRIN1, CAVIN1, CBX5, CCDC50, CCDC71L, CCDC80, CCL19, CCL21, CCL4, CCN1, CCN2, CCR1, CCR7, CD163, CD248, CD37, CD4, CD46, CD74, CD86, CDC42, CDV3, CEBPB, CEBPD, CEP350, CEPT1, CERCAM, CFL1, CFL2, CH25H, CHRDL1, CITED2, CLEC7A, CLIC4, CLINT1, CLIP3, CLMP, CLPTM1, CNOT3, COCH, COL14A1, COL15A1, COL18A1, COL4A2, COL6A2, COPA, CORO1C, CPM, CPNE2, CPNE3, CPVL, CRIP2, CRYAB, CSF1R, CSF3R, CSGALNACT1, CSRP1, CTSK, CUX1, CXCL2, CXCL5, CXCR4, CYB5R3, CYBB, DCLK1, DDR2, DDX17, DDX42, DDX6, DENND1B, DEPP1, DES, DGKH, DHX9, DICER1, DIO2, DLC1, DMPK, DNAJB5, DNAJC3, DUSP1, DYNC1H1, EBF1, ECM1, ECRG4, EFEMP2, EGR1, EGR3, ELK4, ELN, EMP3, ENC1, ENG, ENPEP, ENTPD1, EPAS1, EPHA3, EPHX1, EPRS1, ERI3, EXOC5, F2RL2, FABP4, FAF1, FAM222B, FBLN1, FBXL20, FBXW11, FCGR2A, FCGR3B, FCMR, FDCSP, FERMT2, FEZ1, FGFR1, FHL1, FHL5, FIBIN, FILIP1, FKBP5, FKBP8, FLI1, FMNL2, FMO1, FNDC3A, FNIP1, FOS, FOSB, FOXP2, FPR1, FPR3, FSCN1, FYN, G0S2, GAS7, GDAP2, GFPT2, GLIPR1, GLS, GM2A, GNA13, GNA14, GNAI2, GNAL, GNS, GPC6, GPX8, GRB10, GRINA, GSTM4, GXYLT2, GZMK, HCAR3, HCK, HIPK1, HIPK3, HLA-DPA1, HNRNPUL1, HSD11B1, HSP90AB1, HSPA4, HSPB6, HSPB7, HSPB8, HSPD1, HTRA1, IAH1, ICE2, IFITM2, IFITM3, IFNGR1, IGFBP7, IL17RD, IL18BP, IL2RG, IL6ST, IL7R, ILK, IRAG1, ISLR, ISYNA1, ITCH, ITGA1, ITGA5, ITGA7, ITGB2, ITPKB, JAM3, JUNB, JUND, KBTBD2, KCNJ8, KCNMB1, KCTD12, KHDC4, KIRREL1, KLHDC3, KMT2C, KRAS, LAIR2, LAPTM5, LGALS1, LIPG, LMAN1, LMO3, LMOD1, LOX, LOXL1, LOXL2, LPP, LRRC32, LTBP2, LY86, LYVE1, MAFB, MAP1A, MAP1B, MAZ, MBNL1, MBNL2, MCL1, MFAP5, MLLT10, MLLT11, MMP19, MMP2, MN1, MOXD1, MRGPRF, MRPL38, MS4A1, MSRB3, MTMR1, MYH11, MYL9, MYLK, MYOCD, NAMPT, NAPA, NAV1, NAV3, NCF2, NCOA2, NECTIN2, NEXN, NFIA, NIBAN1, NID1, NME7, NOTCH3, NR1D2, NR4A1, NR4A2, NR4A3, NREP, NRIP1, NRP1, NTRK2, NUCB1, NUCKS1, NUDT3, NUP58, NXN, NXT2, OGN, OMD, OSMR, OSR2, PARVB, PCDH7, PCDH9, PCGF1, PCOLCE, PDP1, PDZRN4, PEA15, PECAM1, PICALM, PIK3C2A, PIK3R1, PIP4K2A, PKM, PLAGL1, PLD3, PLEC, PLEK, PLEKHA2, PLN, PLPP3, PLTP, PLVAP, PLXDC2, PLXNC1, PODN, PPP1CB, PPP1R10, PPP1R12B, PPP1R18, PPP2R1A, PRAF2, PRELP, PRKCSH, PRNP, PROX1, PRR14, PRUNE2, PSME3, PTGDS, PTP4A3, PTPN12, PTPRG, QSER1, RAB23, RANBP2, RAP1GDS1, RAP2A, RASA2, RASSF3, RASSF4, RBL2, RBM6, RBPMS, RCN3, RDX, REEP1, REPIN1, RGMA, RGS1, RHOB, RHOH, RHOQ, RIT1, RNF213, RSPO3, S100A8, S100A9, S1PR3, SAMD12, SAMD4B, SAMHD1, SATB1, SBNO2, SCYL2, SEC61A1, SELENOM, SEMA6A, SERPINA1, SERPINA3, SERPINB9, SF1, SF3B4, SFRP1, SHANK3, SHC1, SLC20A1, SLC25A36, SLC29A1, SLC2A3, SLC38A1, SLC39A14, SLC39A6, SLC4A2, SLFN5, SLIT2, SLIT3, SLMAP, SMCHD1, TENT2, TMEM267, WASHC4
Column: SYB2-17-131-s001.xlsx-Sheet1-Unnamed_3
Caption: Moreover, the Venn diagram analysis showed that 85 uDEGs (Figure 1a) and **2**  Supplementary Material  Click here for additional data file

Genes (316): ABAT, ABCA5, ABCC3, ABLIM1, ACOX1, ACSL3, ACVR1C, ADAMTS13, ADAMTS15, ADAMTS17, ADGRG6, AFG2A, AHNAK, ALDH3A2, ALDOC, ANKHD1, ANKRD12, ANKRD40CL, AP1S3, ARGLU1, ARHGAP32, ARHGAP42, ARX, ASB8, ASPHD2, ATP7B, ATP9B, B2M, B4GALT4, BAG1, BCAR3, BICDL1, BMP5, BTG3, C19orf33, C3orf52, C5orf63, C6orf132, C6orf141, CASZ1, CBR1, CCDC125, CCDC134, CCDC186, CCDC68, CDC27, CDC42BPA, CDH1, CDHR2, CEACAM5, CENPV, CEP85L, CES2, CFAP44, CHDH, CHMP4C, CHPT1, CIDEC, CLIC3, CLMN, CMBL, COA1, CORO2A, COXFA4L3, CPEB3, CRIP1, CSTA, CTNNB1, CYP4F3, DDX60L, DEFB1, DENND11, DHRS9, DHTKD1, DISP1, DNAJC22, DOK4, DOP1B, DR1, DSC2, DSG2, EDEM3, EDN3, EFNA5, EHF, ENTPD3, EP300, EPG5, ETNK1, EVI5, EXPH5, FABP1, FAHD1, FAM110C, FAM135A, FKBP1B, FLVCR1, FMN1, FOXA2, FRK, FXYD3, FZD5, GALNT5, GALNT6, GAREM1, GAST, GDA, GDPD1, GDPD3, GFPT1, GLDN, GMDS, GNAQ, GOLM1, GP2, GPD1L, GPR39, H3C6, HACD3, HES1, HIGD1A, HNF4A, HOOK1, HSD17B2, IFI27, IGSF9, IKZF2, INSC, INSM1, ITCH, JADE1, KANK4, KANSL1L, KBTBD12, KCNK10, KCNK5, KIF16B, KIF21A, KMT2C, KRT19, LARP1B, LGALS4, LGR4, LIMA1, LMO4, LPCAT4, LRP4, LYPD6, LYZ, MAGI1, MAGIX, MAL2, MAP3K13, MAP3K9, MAP4K5, MAP9, MBNL3, MBOAT1, ME1, MED17, MGAT3, MIA2, MIA3, MLLT3, MMEL1, MMP28, MRO, MUC1, MYCN, MYO10, MYO1A, NAPEPLD, NCKAP5, NKX6-3, NMT2, NMU, NR1I2, NSUN6, NUDT12, NUMB, NUP50, OCLN, OTUD1, OVOL2, PAGR1, PAQR8, PARD6B, PATJ, PAX6, PCLO, PCSK2, PDGFA, PDIA3, PEX11A, PEX13, PGAP4, PHACTR2, PHF3, PHYH, PIP5K1B, PLCH1, PLEKHH1, PLS1, PPP3R1, PRKD2, PROSER2, PRR15, PRRG4, PRSS12, PRSS16, PSD3, PTCD3, PTK6, PTPRF, PTPRR, PURA, QSOX1, RAB12, RAB37, RAB40B, RALGPS1, RASEF, RASSF10, RDH11, RDH13, RIMBP2, RIPK4, RIT1, RMDN1, RNASE4, RPAIN, SALL1, SCG2, SCG3, SCG5, SCYL3, SDR16C5, SEC24D, SFTA2, SFXN3, SGSM1, SHH, SHISA6, SLAIN1, SLC15A1, SLC16A1, SLC16A5, SLC22A23, SLC22A5, SLC35D1, SLC39A11, SLC44A1, SLC45A4, SLC6A14, SLC6A20, SLC7A8, SLITRK6, SLPI, SMIM14, SMPDL3A, SNX24, SP3, SPAG16, SPATA6, SPIN3, SPINK1, SPINK5, SPIRE2, SPTLC2, ST18, STARD4, STK4, STON2, STOX2, SVIP, SYCP2, SYTL4, TACSTD2, TBC1D8B, TESC, TEX9, TGFA, THRB, THSD4, TJP3, TLCD2, TLR3, TM4SF5, TMCC3, TMEM144, TMEM163, TMEM184A, TMEM37, TMPRSS3, TNFSF10, TOX3, TPD52, TRAF3IP2, TRIM2, TRIM4, TSPAN5, TST, TTC22, TTC39B, U2SURP, UGGT2, UMAD1, UNC5CL, WWC1, XDH, YWHAH, ZFYVE28, ZNF654, ZNF662, ZNF785, ZSCAN4
Column: SYB2-17-131-s001.xlsx-Sheet1-Unnamed_4
Caption: Moreover, the Venn diagram analysis showed that 85 uDEGs (Figure 1a) and **2**  Supplementary Material  Click here for additional data file

Genes (85): AHNAK2, APOC1, ASPN, CAMK2N1, CAP2, CCL18, CCN4, CDH11, CDH13, CEMIP, CHN1, CLDN1, CLDN4, CLDN7, COL10A1, COL11A1, COL12A1, COL1A1, COL1A2, COL3A1, COL4A1, COL5A1, COL5A2, COL6A3, COL8A1, CRISPLD1, CTHRC1, CXCL8, DPYSL3, FAP, FBN1, FBXO32, FKBP10, FN1, FNDC1, FOXC1, GAL, GJC1, GPNMB, GUCY1A1, HAND2, HOXC6, IGF2BP3, INHBA, ITGBL1, KRT6B, LY6E, MEOX2, MEST, MGP, MMP7, MSR1, NEK2, NID2, NNMT, NRK, OLFML2B, PENK, PGS1, PKDCC, PMEPA1, PRRX1, RAB31, RARRES1, SELE, SERPINB5, SERPINE1, SERPINH1, SFRP2, SFRP4, SLC19A3, SNX10, SPARC, SPOCK1, SPP1, SULF1, THBS1, THBS2, THBS4, THY1, TIMP1, TNC, TNFRSF12A, UCHL1, VCAN
Column: SYB2-17-131-s001.xlsx-Sheet1-Unnamed_6
Caption: Moreover, the Venn diagram analysis showed that 85 uDEGs (Figure 1a) and **2**  Supplementary Material  Click here for additional data file

Genes (224): AADAC, ACADL, ACKR4, ACSM3, ADAM28, ADH1C, ADH7, ADTRP, AGR2, AKR1B10, AKR1C1, AKR7A3, ALDH1A1, ALDH3A1, ALDH6A1, ALDOB, ALKAL2, AMPD1, ANGPTL3, ANXA10, APLP1, APOBEC1, APOBEC2, AQP4, ARHGEF28, ARL14, ATP4A, ATP4B, AXDND1, AZGP1, B3GNT6, BCAS1, BCL2L14, BHMT, C16orf89, C1orf116, CA2, CA9, CAPN8, CAPN9, CARNS1, CCKBR, CHGA, CHIA, CKB, CKM, CKMT2, CLDN18, CLDN23, CLIC6, CNTD1, CNTN3, COL2A1, COL6A5, CPA2, CTSE, CWH43, CXCL17, CYP2C18, CYP2C8, CYP2C9, CYP3A5, CYP4X1, CYSTM1, DDX60, DNER, DRD5, DUOX2, DUOXA2, ELAPOR1, EPB41L4B, EPN3, ERLN, ESRRG, ETNPPL, FA2H, FAM20A, FAM3B, FAM3D, FBP2, FBXL13, FCGBP, FGA, FGB, FGD4, FGG, FMO5, FOLR1, FUT9, GATA5, GC, GCNT2, GHRL, GKN1, GKN2, GPER1, GPR155, GPRC5C, GRIA4, GSTA1, GUCA2B, HDC, HEPACAM2, HGD, HMGCS2, HPGD, IGFBP2, IL1R2, IQGAP2, IRX3, IRX5, KCNE2, KCNJ13, KCNJ15, KCNJ16, KLHDC7A, KLK11, KRT20, LDHD, LIFR, LIPF, LIPH, LNX1, LRRC31, LRRC66, LTF, LYPD6B, MAP7D2, MS4A8, MT1F, MT1G, MT1H, MT1M, MUC6, MUCL3, MYRF, MYRIP, NEDD4L, NHERF4, NKX6-2, NR0B2, NRG4, NTN4, PAIP2B, PBLD, PDGFD, PDIA2, PDILT, PGC, PIK3C2G, PKIB, PLA2G1B, PLAAT2, PLAC8, PLCXD3, PLIN5, PLLP, PPP1R36, PRLR, PROM2, PSAPL1, PSCA, PTGER3, PTPRZ1, PWWP3B, RAB26, RAB27A, RAB27B, RASSF6, RDH12, RFX6, RNASE1, RPRM, SCGB2A1, SCIN, SCNN1A, SCNN1B, SCNN1G, SGK2, SH3BGRL2, SH3GL2, SH3RF2, SIGLEC11, SLC16A7, SLC1A2, SLC26A7, SLC26A9, SLC28A2, SLC2A12, SLC4A4, SLC7A11, SLC9A2, SMIM5, SMPD3, SOSTDC1, SOWAHA, SST, SSTR1, ST6GALNAC1, STX19, STYK1, SULT1B1, SULT1C2, SULT2A1, SUSD4, SYTL2, SYTL5, TFF1, TFF2, TM4SF4, TMED6, TMPRSS2, TMT1A, TRIM36, TRIM50, TSPAN1, UBL3, UGT2B15, UPK1B, VILL, VSIG2, XK, ZNF385B, ZNF536
Column: SYB2-17-131-s001.xlsx-Sheet1-Unnamed_7
Caption: Moreover, the Venn diagram analysis showed that 85 uDEGs (Figure 1a) and **2**  Supplementary Material  Click here for additional data file

Genes (34): CAMK2N1, CCL18, CCN4, CDH13, CLDN4, CLDN7, FKBP10, FOXC1, GAL, GJC1, HAND2, KRT6B, MEST, NEK2, NNMT, PENK, PGS1, PKDCC, SERPINB5, SLC19A3, SNX10, SPARC, SPOCK1, SPP1, SULF1, THBS1, THBS2, THBS4, THY1, TIMP1, TNC, TNFRSF12A, UCHL1, VCAN
Column: SYB2-17-131-s001.xlsx-Sheet1-Unnamed_9
Caption: Moreover, the Venn diagram analysis showed that 85 uDEGs (Figure 1a) and **2**  Supplementary Material  Click here for additional data file

Genes (84): ACADL, ACSM3, ALDH1A1, ALKAL2, ANGPTL3, APLP1, APOBEC2, AQP4, AZGP1, BHMT, CARNS1, CCKBR, CHGA, CHIA, CKB, CKM, CKMT2, CLIC6, CNTD1, COL2A1, COL6A5, CYP2C8, CYP4X1, DNER, DRD5, DUOXA2, EPN3, ETNPPL, FAM3D, FGA, FGB, FGG, FOLR1, GHRL, GPER1, GPR155, GPRC5C, GRIA4, GUCA2B, HDC, HMGCS2, IGFBP2, IQGAP2, IRX5, KCNJ13, LIFR, LRRC31, MT1F, MT1G, MT1H, MT1M, MYRF, MYRIP, NHERF4, NKX6-2, NR0B2, NRG4, NTN4, PAIP2B, PDGFD, PDIA2, PDILT, PLA2G1B, PLCXD3, PLIN5, PTGER3, PWWP3B, RAB26, RPRM, SH3GL2, SIGLEC11, SLC16A7, SLC1A2, SLC2A12, SLC9A2, SMIM5, SULT2A1, SUSD4, TMT1A, TRIM36, TRIM50, UBL3, ZNF385B, ZNF536
Column: SYB2-17-131-s001.xlsx-Sheet1-Unnamed_10
Caption: Moreover, the Venn diagram analysis showed that 85 uDEGs (Figure 1a) and **2**  Supplementary Material  Click here for additional data file

Paper: PMC10280624 (part 2 of 2)
